Source: Rummagene, which extracts columns of genes from supplementary tables. Genes are given as human symbols even where the study used another organism, and not in the table's order.

Genes (5): ATP5PF F2 F3 F5 F7
Column: 41467_2023_Article_44038.nxml--Filter
Caption: terminations from the 50 Ω of the VNA to the values shown in Table **3**  Main metrics for the filters of Fig. 4aF1F2F3F4F5F6F7From43

Paper: PMC10770411
